Paper: PMC4574265
Gene lists read by software from the paper's tables and supplementary files (Rummagene). Names were converted to human gene symbols, whatever the organism studied; row order is not kept.

Column: 13227_2015_22_MOESM3_ESM.xlsx-Sheet1-Unnamed_1
Genes (214): FNBP4, EIF3C, EMSY, RIF1, SLC4A7, RBAK, MIB1, SERBP1, PCBP2, PNISR, CEP57, CREB1, SKIC3, SF1, RAB18, HACD3, RBM6, ZFR, USP34, USP10, DICER1, MBD4, ZMYM5, UBA6, DDX18, WAC, OTUD4, SMARCC1, GOLGA8A, MDN1, SFSWAP, RBM26, EPRS1, KIDINS220, PTAR1, PSME4, TTF1, NUCKS1, RASA2, FBXL3, TNRC6B, MYO6, RBM39, PHF20L1, CEP89, HNRNPA3, API5, CKAP5, UBXN4, PRPF40A, PRKDC, VPS13B, SPPL3, SLC5A3, IL6ST, ZNF562, CEP164, BCLAF1, GTF2H3, EHBP1, DCAF7, YTHDC2, NSD2, ECPAS, U2SURP, RASEF, NSUN6, HECTD4, HSP90AB1, DHX36, ASXL1, ARMC8, SPG7, ARID2, VPS13C, CSPP1, MBTD1, BPTF, RFX7, TTC3, RBM25, GOPC, ZNF451, TAF1D, NCOA2, NKTR, BCOR, KANSL1, TRIM33, LRCH3, KDM5C, PPFIA1, SUPT16H, TRRAP, STRAP, ZNF37A, UBN2, ALMS1, ZEB1, ANKIB1, PTPN11, CUL5, TRA2B, MIS18BP1, SIKE1, MED13L, SRPK2, ZNF638, CNOT4, TTC14, INO80D, HCFC1, ANKRD36, DHX9, HYCC2, RUFY3, ARB2A, SMG7, GGNBP2, WNK1, ASH1L, ATRX, HECTD1, PIK3CB, TUG1, ZMYM2, ZNF148, ARHGAP35, TPR, NANOGNB, DDX42, RNPC3, SET, KLHL20, TNRC6A, ZNF326, ANKLE2, SQLE, PKP4, VTI1A, LMLN, PTPDC1, ZNF83, ANKRD13A, SCAF11, TAOK1, TRMT13, XRCC2, C5orf24, CDC27, KDM4C, CCAR1, STRBP, RBM41, APPL1, RNF19A, QSER1, YLPM1, METTL16, TPP2, ZC3H11A, BBX, DIS3L2, FXR1, NFATC2IP, GNAS, PPFIBP1, AP3B1, CHD4, REV3L, CEP350, MORF4L2, PRKCI, SDCCAG8, CLIP1, NAA25, MTF2, SPAG9, SRP72, ZNF292, PPP1R12B, RAD21, CHD9, SLC25A36, GON4L, KHDC4, NUP58, POGK, TCAF1, THADA, NAA15, PPP1R12A, GRB10, SYMPK, NIPBL, LARP4, RC3H2, PRPF38B, ZNF207, TTLL5, FIP1L1, MLLT10, TP53BP1, SUGP2, MAP4K5, CEP295, ANKRD10, TOP2B, DLG1, ZNF587, PBRM1, TBL1XR1, FRYL, ANKRD17

Column: 13227_2015_22_MOESM3_ESM.xlsx-Sheet1-Unnamed_4
Genes (213): YLPM1, MBTD1, PPFIBP1, NKTR, EMSY, PRKCI, DHX36, CREB1, ANKRD17, PTAR1, BBX, THADA, CNOT4, MED13L, SRP72, ARID2, SLC25A36, EIF3C, KHDC4, CCAR1, KLHL20, ANKLE2, TRIM33, GOLGA8A, BPTF, VTI1A, ZNF638, MIB1, ZNF83, USP34, MYO6, ATRX, HCFC1, TNRC6B, PKP4, AP3B1, ARMC8, RAB18, FRYL, GON4L, ANKRD36, SKIC3, VPS13C, SQLE, HSP90AB1, POGK, DICER1, KDM5C, PHF20L1, KANSL1, RBM39, NSUN6, C5orf24, ZC3H11A, PTPDC1, PPFIA1, NUCKS1, UBN2, MLLT10, TPR, MDN1, ZNF207, SRPK2, SERBP1, ZNF292, NIPBL, ALMS1, SDCCAG8, GOPC, TRRAP, CLIP1, PPP1R12B, MORF4L2, ZNF148, SPAG9, ZMYM2, TTC14, RBM41, ZNF326, SCAF11, RBM26, SF1, API5, SIKE1, PRPF38B, TTLL5, FBXL3, MTF2, GNAS, BCLAF1, LMLN, TOP2B, PNISR, REV3L, ZNF562, UBXN4, FXR1, RASEF, ZNF37A, CEP164, SLC4A7, HACD3, CEP350, WAC, PRKDC, BCOR, NANOGNB, MIS18BP1, RNF19A, PTPN11, TAOK1, NUP58, ZNF451, CDC27, ANKIB1, ARHGAP35, TRA2B, HECTD4, TTC3, RNPC3, GTF2H3, OTUD4, RIF1, SPG7, WNK1, USP10, RAD21, PRPF40A, TPP2, ZEB1, IL6ST, RASA2, ARB2A, CEP89, ECPAS, RFX7, NAA25, KIDINS220, CSPP1, PCBP2, SLC5A3, CHD4, HNRNPA3, TBL1XR1, ASXL1, METTL16, STRBP, DCAF7, ANKRD13A, NFATC2IP, RC3H2, SMARCC1, U2SURP, APPL1, RUFY3, CHD9, ZNF587, TP53BP1, ASH1L, RBM25, FNBP4, XRCC2, DDX42, SYMPK, SET, UBA6, MBD4, FIP1L1, ANKRD10, DLG1, LARP4, RBM6, TNRC6A, SUGP2, KDM4C, EPRS1, HECTD1, RBAK, SFSWAP, NSD2, SMG7, SUPT16H, EHBP1, PIK3CB, PSME4, YTHDC2, HYCC2, PWWP3A, STRAP, NCOA2, GRB10, PPP1R12A, CKAP5, ZFR, CUL5, INO80D, TTF1, TRMT13, MAP4K5, ZMYM5, LRCH3, QSER1, TAF1D, NAA15, SPPL3, DIS3L2, CEP57, PBRM1, DDX18, VPS13B, TCAF1, CEP295, DHX9

Column: 13227_2015_22_MOESM4_ESM.xlsx-TF_enrichment-Unnamed_2; 13227_2015_22_MOESM4_ESM.xlsx-TF_enrichment-Unnamed_10
Genes (16): AHR, MAZ, YY1, NF1, USP7, TF, SP1, MAX, MYB, MEIS1, PAX4, GTF3A, MYC, BPTF, E4F1, NRF1
